Paper: PMC8168423
Gene lists read by software from the paper's tables and supplementary files (Rummagene). Names were converted to human gene symbols, whatever the organism studied; row order is not kept.

Column: CPR-54-e13039-s001.docx-0-Genes
Caption: and PromoCell, respectively. Details of cell culture and general materials are summarized in Appendix **S1**  Supplementary Material  Click here for additional data file
Genes (5): FABP4, CD36, GAPDH, FAS, LPL
